Source: Rummagene, which extracts columns of genes from supplementary tables. Genes are given as human symbols even where the study used another organism, and not in the table's order.

Genes (7): ACTG1, COL11A2, DIAPH1, EYA4, MYO1F, POU4F3, WFS1
Column: 1750-1172-7-60.nxml--Gene
Caption: method in 14 additional individuals (underlined in Figure 1) from the 7 families, and **3**  Overview of 7 variants showing co-segregation with hearing loss in the familiesACTG1EYA4MYO1FWFS1DIAPH1POU4F3COL11A2

Genes (44): ACTG1, BSND, CCDC50, CDH23, CLDN14, COCH, COL11A2, DIAPH1, DSPP, ESPN, ESRRB, EYA4, GJB2, GJB3, GJB6, GRHL2, KCNQ4, LHFPL5, LRTOMT, MARVELD2, MYH14, MYH9, MYO15A, MYO1A, MYO3A, MYO6, MYO7A, OTOA, OTOF, PCDH15, PJVK, POU4F3, RDX, SLC26A4, SLC26A5, STRC, TECTA, TMC1, TMIE, TMPRSS3, TRIOBP, USH1C, WFS1, WHRN
Column: 1750-1172-7-60-S1.doc-0-Gene_symbol
Caption: are associated with sensorineural hearing loss as the target genes for sequencing (Additional file **1**)  Additional file 1Table S1. Eighty genes targeted for the next-generation sequencing  Click here for file

Genes (35): ACTB, ATP6V1B1, BCS1L, CATSPER2, COL9A3, CRYM, ERCC2, ERCC3, FGF3, GATA3, GJA1, GJB1, GJB4, GSTP1, JAG1, KCNE1, KCNJ10, LHX3, MTAP, MYO1C, MYO1F, NR2F1, OTOR, PAX3, PDZD7, PMP22, POU3F4, SLC17A8, SLC4A11, SOX2, SPINK5, TBL1X, TCF21, TIMM8A, TMPRSS5
Column: 1750-1172-7-60-S1.doc-1-Gene_symbol

Paper: PMC3495859
